Paper: PMC11328075
Gene lists read by software from the paper's tables and supplementary files (Rummagene). Names were converted to human gene symbols, whatever the organism studied; row order is not kept.

Column: main.nxml-Table_3-Unnamed_0
Genes (6): KLF9 SIK1 B3GALNT1 ZNF423 SCRG1 GRB10
